Source: Rummagene, which extracts columns of genes from supplementary tables. Genes are given as human symbols even where the study used another organism, and not in the table's order.

Genes (30): BRCA2, ERBB2, AKT1, ANKLE2, BAZ1B, AUP1, BRCA1, HMCES, DOK3, CEND1, AKR1C3, HSPB1, DNMT1, ATF7, CSDE1, COX15, HDAC7, CDK1, CTR9, CD2BP2, CDC73, CDK2, DCX, BAG3, CLN6, ANKRD17, CPEB1, DPYSL2, EEF2K, DDOST
Column: viruses-11-00878.nxml--Gene_Name
Caption: the blue circle. All gene names and corresponding full protein names are listed in **Table 1**  Gene names and corresponding full protein names listed in alphabetical orderICMTLARPLEO1LYARMAP4K4MARCKSMRE11AMT-CO2mTORNCLNDUFA4NeuroD1NGDNNONOPAF1PEX19PYM1RBM8ARBMXRPN2RRBP1SMN1STT3A/BTBC1D4TLR4TMEM41bTOP2BTWISTUPF1VDAC1, 2, 3WNK1ZC3HAV1

Genes (26): ZC3HAV1, LEO1, TOP2B, TWIST1, RPN2, SMN1, PAF1, TBC1D4, WNK1, NONO, TLR4, NUCLEOLIN, RRBP1, RBM8A, MARCKS, UPF1, MT-CO2, RBMX, PYM1, PEX19, COXFA4, LYAR, MRE11, NGDN, MAP4K4, ICMT
Column: viruses-11-00878.nxml--Gene_Name_1

Paper: PMC6783930
